Paper: PMC6689410
Gene lists read by software from the paper's tables and supplementary files (Rummagene). Names were converted to human gene symbols, whatever the organism studied; row order is not kept.

Column: NIHMS1530453-supplement-3.xlsx-NRF_dep_genelist_Harmon-https_amp_pharm_mssm_edu_Harmonizome_gene_set_nrf2_GeneRIF_Biological_Term_Annotations
Caption: with those in the transcriptome, we subjected liver and brain to RNA sequencing (RNA-seq) (**Data S2**)
Genes (142): PPARGC1A SOD1 GSK3B GCLC CUL3 EP300 AKT1 MYC SLC40A1 BTRC ABCC3 SLC15A1 RELA CES1 CAV1 CBR1 SRXN1 ABCC4 AREG PREPL IGF1 MTOR PRKCE CDH1 NFE2L2 NFE2 CCL11 RBX1 SNCA PRMT1 APP ENC1 FTL SYVN1 NGF MFN1 CD36 HMGB1 MAF AMER1 SMAD3 KRAS TARDBP KLF9 HMOX1 OLR1 HSF1 HACE1 PIK3CA MAPK14 RAC1 SHC1 MDM2 CXCR3 MAFG POMC GSTP1 AHR DDIT3 CAMKMT JUN GABPA NFE2L1 TCF20 FGF1 NOX1 MAPK1 PTMA MIF VEGFA SPP1 GLO1 AKR1B10 FXN RAC3 HDAC6 BIRC2 NAT2 USP15 GPX2 YY1 BPTF PRDX1 MST1R NCOA3 MT1F PPP3CB PALB2 PPP3CA ABCB11 ERBB2 NRF1 CXCL8 CYP2E1 IL6 F2RL1 ABCG2 GADD45GIP1 PARP1 SOD3 SQSTM1 ESR1 HIF1A TP53 EIF2S1 BRCA1 NPC1 S100A8 KEAP1 KLF2 IER3 KPNB1 PARK7 SIAH2 SSB NQO2 BACH1 ACTB CARM1 NQO1 HDAC2 PRKCD PTGS2 ATF4 KPNA6 KPNA1 PIR EZH2 FTH1 RXRA BCL2 MAPK7 CYP2A6 NOX4 NFKB1 MUC5AC EGFR S100A9 SLC7A11 GFER MFN2 UGT2B7

Column: NIHMS1530453-supplement-3.xlsx-NRF_dep_genelist_GSEA-http_software_broadinstitute_org_gsea_msigdb_geneset_page_jsp_geneSetName_BIOCARTA_ARENRF2_PATHWAY
Caption: with those in the transcriptome, we subjected liver and brain to RNA sequencing (RNA-seq) (**Data S2**)
Genes (18): AKR7A2 POR CRYZ JUN HMOX2 MAFF KEAP1 PRKCA HMOX1 UGT1A6 CREB1 NFE2L2 MAFK MAFG GSTA2 FXYD2 PRKCB FOS
